Source: Rummagene, which extracts columns of genes from supplementary tables. Genes are given as human symbols even where the study used another organism, and not in the table's order.

Genes (5): NUP210 KLHL5 NDRG2 JHY C19orf12
Column: jciinsight-9-176208-s081.xlsx-Fig_2G-Unnamed_0

Genes (7): C5 C2 C4A C6 C3 SLC10A4 SLC10A7
Column: jciinsight-9-176208-s081.xlsx-Fig_3A-donor

Paper: PMC11128194
